Paper: PMC7925658
Gene lists read by software from the paper's tables and supplementary files (Rummagene). Names were converted to human gene symbols, whatever the organism studied; row order is not kept.

Column: 41598_2020_79298_MOESM1_ESM.docx-2-Gene_symbol; 41598_2020_79298_MOESM1_ESM.docx-3-Gene_symbol; 41598_2020_Article_79298.nxml--Gene
Caption: these genes showed different levels of abundance in G. uralensis and G. inflata (Tables **S1**)  Supplementary Information 1
Genes (8): ABCC2 COPS3 CS PPIG R3HDM2 RAN TRIM24 TUB
